Source: Rummagene, which extracts columns of genes from supplementary tables. Genes are given as human symbols even where the study used another organism, and not in the table's order.

Genes (79): PCSK9, B4GALT5, COL5A1, LBP, SAA2, C8G, AHSG, C4A, APOC3, SERPINC1, ENO1, C3, TFRC, LCP1, AFM, PTPRG, LOX, COL9A1, ALB, APOC2, C8B, HIPK1, AMBP, ORM1, C2, PLTP, CP, PRG4, AFP, C1R, HABP2, TTR, FGA, PON1, QSOX1, C5, IGDCC4, GOLM1, PROS1, C6, CD44, C1QTNF3, ITGA2, LRG1, APOD, APOE, ITIH4, ITIH1, TF, COMP, DNAJC13, CENPE, FUCA2, GC, APOA4, ANPEP, ECM1, MMP2, GSN, PFN1, DSG2, SPP1, RBP4, F5, SERPING1, C8A, CTSA, CD55, GPX5, EFEMP1, VTN, CPN1, CFI, MASP1, AGT, HRG, COL6A3, ITIH2, CDH11
Column: fimmu-11-565862.nxml--Gene
Caption: treatment group or regression coefficient of NEC severity, is listed in functional groups in **Table 2**  Proteins with differential abundance by NEC or the antibiotic treatmentAGTSerpina6CFILOC100153899CDH11COL5A1COL6A3COL9A1COMPECM1EFEMP1ITGA2MMP2QSOX1VTNSAA2APOA4APOC2APOC3APODAPOEApoNPAF-AHPCSK9PLTPPON1RBP4TTRF5FGAHABP2HRGPROS1SERPINC1AHSGALBAMBPCPCPN1ITIH1ITIH2ITIH4LBPORM1SERPINA3-2TFMASP1C1RC2C3C4AC5C6C8AC8BC8GCD55SERPING1CD44SPP1DSG2GSNLCP1PFN1AFMAFPANPEPB4GALT5C1QTNF3CENPECTSADNAJC13ENO1FUCA2GCGOLM1GPX5HIPK1IGDCC4LOC106504545LOC396684LOXLRG1PRG4PTPRGTFRC

Genes (10): PON1, HIF1A, TTR, IL10, HRG, CD55, CD44, SPP1, PROS1, HPRT1
Column: Table_1.DOCX-2-Symbol
Caption: and distal small intestine was determined by RT-qPCR, using predesigned primers (sequences listed in **Supplementary Table 3**)  Primer sequence of selected genes  Click here for additional data file

Genes (365): RNASE4, IGF2R, JCHAIN, KIRREL3, CACNA2D1, CAP1, ENO1, ASRGL1, EMILIN3, SERPINA7, MARF1, C9, COL14A1, COL6A3, TIMP1, CFH, HSD17B14, B4GALT1, F10, ACY1, AGT, PSMA5, AKR1A1, EEF2, DAG1, SOD1, C3, NME2, CA2, ITIH3, CLEC11A, ITGA2, RAP1A, COL11A2, IGF2, HGFAC, HSPD1, FGA, PON1, GAPDH, COL2A1, APOC4, LAMB1, MTIF2, SOD2, C4A, SFTPB, IGFBP2, PKM, POSTN, PLOD1, FGB, ALCAM, TAGLN, CA1, FLT4, PSMA2, GPI, FCGBP, RETN, CSF1R, SERPINB1, PCSK9, HSPE1, LUM, LTA4H, MORC1, NRP1, SERPINA5, HBB, DNAJC13, ME1, C2, FABP1, C8A, APCS, PPP1R10, ARSG, TUBA4A, CTSA, VCAM1, C6, PLTP, MB, F13A1, F2, LGALS3, TCEAL9, ITIH2, CALR, MGP, CDH1, FGL1, LAMC1, PTPRG, ALDH18A1, NELL2, TGFBI, ADAMTS1, SERPINC1, AGMAT, FBLN5, WDR93, HEG1, ADAMTS13, VWF, TSC1, MRC2, TF, CNTN4, TPI1, CPN1, SERPINF2, CENPE, LCAT, EPHB1, CHST3, SPARCL1, RPLP2, SBSN, CTSB, LCP1, CILP2, TG, CST3, C1R, GPLD1, NUCB1, FABP3, GOLGA4, VCL, SMPD1, FN1, A1BG, AGA, SERPINA11, C7, DBR1, B4GAT1, KRTDAP, PEPD, CLU, ELF3, A2M, CTSL, CHGA, APOC2, SERPIND1, ITIH1, FCN2, KLKB1, LAS1L, ACAN, AKR1B1, PGLYRP2, ERAP1, MMRN2, PRDX6, SPP2, B4GALT5, FETUB, ITIH4, NQO1, PCOLCE, SGSH, XPNPEP1, CD5L, APOM, CSPG4, OMD, TNC, ECM1, CFP, FCN1, LRP1, F5, ADGRL4, IGFBP1, HSPG2, AFP, GC, ZBTB37, PGAM1, AHSG, BBS5, SERPINA1, LGALS1, NME3, CYCS, EXTL2, APOA2, OLFML3, SPP1, EFEMP1, CGREF1, MMP2, GSN, CPN2, ECHDC1, FAH, LDHA, KCTD12, CD44, C1QC, SERPINE1, CD55, PRG4, AZGP1, ENPP2, ACTB, TAGLN2, LGMN, NCAM1, C1QTNF3, SPR, PRIM1, MACF1, TFRC, APOA1, LDHB, CDH6, COL9A1, FBP1, EXT1, FAP, CP, SERPING1, TLN1, PEBP1, SLC4A1, CUTA, MDH1, CKM, MUC13, EXT2, FBLN1, CCDC88B, PRDX2, LCN2, BLVRB, CDH17, MASP1, CHL1, LOX, CDH5, IGFBP6, APOC3, PRDX3, PAM, F13B, HPX, FABP5, HSPA5, TNXB, FH, PLEKHG5, SLC3A2, SUZ12, PROC, FMOD, LBP, PGLYRP1, ANKHD1, CNTN3, KNG1, CDH11, CFB, PTGDS, IGDCC4, DSG2, HABP2, CFI, GSS, CLCA1, COL1A2, AOC3, QSOX1, C8B, TTR, RCN3, HEBP1, S100G, PTX3, NRCAM, ACE, ALDH9A1, C1QB, MRC1, CHI3L1, OLFM2, DHRS11, C4BPA, F9, CD14, IL1RN, PLG, RCN2, VTN, CD93, PROS1, CD109, CRP, SOD3, CFD, ICAM2, APOF, ART3, DPYD, FOLR1, CEL, WFIKKN2, OTC, PCYOX1, COL3A1, TGFBR3, PFN1, ROBO4, F12, COMP, MST1, LTF, HP, AFM, EEA1, LCT, GLOD4, ALB, ACO2, ANPEP, HSPB1, PGK1, SAA4, FUCA2, SPAG7, APOE, COLEC11, HRG, RBP4, C1QA, NPEPPS, PSAP, APOA4, CPB2, PCDH12, ITGB1, GOT1, DBI, ORM1, THBS1, PRTN3, SERPINF1, AMBP, CAT, VASN, CLEC3B, LRG1, NEO1, C5, FLG2, THBS3, CRYAB, TCN1, CFL1, CLSTN1, NECTIN3
Column: Table_2.XLSX-Sheet1-Unnamed_114
Caption: Click here for additional data file

Paper: PMC7578346
